Paper: PMC4282481
Source: Rummagene, which extracts columns of genes from supplementary tables. Genes are given as human symbols even where the study used another organism, and not in the table's order.

Column: art0066-1789.nxml--Gene_symbol
Caption: Culturing primary knee OA osteoblasts under conditions of hypoxia (**2**)  Effect of hypoxia on the phenotype of primary human osteoblasts isolated from patients with knee OA*COL2A1MMP9ADAM8GADD45BTNFRSF11BTNFSF11DLX5SP7ALPLGPR68IL1BPTGS2IL6CXCL12EDN1VEGFAANGPTL4ANGPT1SERPINC1SERPINE1PLATFGF1FGF2IGFBP1IGFBP3NGFB
Genes (26): ADAM8, ALPL, ANGPT1, ANGPTL4, COL2A1, CXCL12, DLX5, EDN1, FGF1, FGF2, GADD45B, GPR68, IGFBP1, IGFBP3, IL1B, IL6, MMP9, NGF, PLAT, PTGS2, SERPINC1, SERPINE1, SP7, TNFRSF11B, TNFSF11, VEGFA
